Paper: PMC12095775
Gene lists read by software from the paper's tables and supplementary files (Rummagene). Names were converted to human gene symbols, whatever the organism studied; row order is not kept.

Column: 2433-3298-8-2-0591-s001.pdf-0-Unnamed_0
Genes (35): GAL TNFSF11 HSD11B1 OMG CST6 PROK1 NCAM1 IL17RB ART3 OBP2B CA14 MMP3 CELA2A LRTM2 PLA2G7 PON3 NCAN WFIKKN2 APOM IGFBP1 PLA2G1B INSL3 SPINK5 SLITRK1 FGFBP1 APOD APOF IGSF21 GP2 KLK3 VWC2L CA6 BCAN SPOCK1 TNFSF10

Column: 2433-3298-8-2-0591-s001.pdf-1-KLK6
Genes (46): SEZ6L TEX101 GHRL POMC OPTC ENDOU SBSN ICAM4 DSG4 MOG PODXL2 APOC1 PTPRR SUSD5 SDC4 GPR158 TNFSF12 WIF1 EPHA1 APOL1 GZMB C1orf56 IGFBP2 GFAP HS6ST2 KLK14 CKB SYT1 HBQ1 CD38 TTR PAPPA HAGH MSMB GH1 APOA1 DNER NTRK3 DSG3 MIA WFIKKN1 SCGB1A1 CRISP3 MEPE CD84 NPTXR

Column: 2433-3298-8-2-0591-s001.pdf-2-TPMT
Genes (46): UMOD CELA3A EDAR BOC KEL IGDCC4 FCRL5 HMBS DDI2 MBL2 VGF PRDX6 RSPO1 CTSV SF3B4 IGFBP6 PLTP AMY2B CTRC ENPP5 AMY2A CA2 RAB6A KIAA0319 PRRT3 APOA2 CELSR2 PON1 APLP1 LEPR SPINT3 SLC4A1 DMP1 CYTL1 ACP1 PRDX2 CCL28 CCN5 SCGB3A2 PAEP CCS C6orf58 PTPRN2 CDH3 EDDM3B NUDT2

Column: 2433-3298-8-2-0591-s001.pdf-3-S100G
Genes (45): MATN2 TIMP4 IGSF9 TNFSF13B ADAMTS15 CFI TMPRSS15 PPY MEP1A CSF1 ANGPTL1 PRAP1 MFGE8 YAP1 IL6 PPME1 CD4 THBS2 IL1RN SEMA3F GDF15 CD72 IGSF3 SNCG FABP4 LEP GP1BA RARRES2 NT5C1A EDN1 CEND1 TNFRSF10A ANGPT2 PYY GCG PALM2AKAP2 PLB1 ADAMTSL2 PRDX1 GPD1 FCAMR ADM PLIN1 GIP UBAC1

Column: 2433-3298-8-2-0591-s001.pdf-4-MYBPC1
Genes (46): GGH ENPP2 ASGR1 IGFBPL1 FOLR2 RNASE6 FGF21 LAIR1 SCG2 RBFOX3 CTSD CDH2 CRELD1 BMPER EPS8L2 AGR3 FUOM PDZK1 CD14 MUC13 GAST OSMR C1QTNF5 IL16 C1QTNF1 CES1 TNFRSF1A CALB2 ADAM12 GOLM2 CD300E TGFBR2 FAM3B HSPB6 EZR ALCAM PLA2G10 SCARB2 SORBS1 SIGLEC7 CD79B EPO HGF TNFRSF10B LGALS4 MYL3

Column: 2433-3298-8-2-0591-s001.pdf-5-SEL1L
Genes (46): FLRT2 CHI3L1 SETMAR CTSE PAMR1 PLAUR GGT5 HAVCR2 LGALS9 HS6ST1 ALPI AREG TNFRSF11A FGL1 CLSTN3 ITGA5 CD5 DLK1 AGRN DTNB NFASC CD302 MSR1 MRC1 GFRA1 COLEC12 LRP11 LGALS3BP ACTN2 NHLRC3 CLMP CCL20 PALM RNASE4 GHR LMNB2 CGREF1 TCOF1 CD80 THY1 CD22 FABP3 ITGBL1 GSTA1 CFH FSTL3

Column: 2433-3298-8-2-0591-s001.pdf-6-CD300A
Genes (45): FGF23 DSC2 ADAMTSL4 EFEMP1 VWA1 IL12B PTS SCARA5 CD276 C2 AGR2 PCBD1 FURIN GUSB FAM3D CD300C PHOSPHO1 TNFRSF12A TFPI2 SMOC1 CEACAM20 CBLN4 ASAH2 GZMA CXCL16 FGF19 CKAP4 LAMP2 DPT S100P C3 ROBO2 CTSZ CFB CLEC14A NTRK2 OCLN NPC2 NOS3 RNASE1 BCL2 SLITRK2 IGFBP7 CHCHD10 CCL15

Column: 2433-3298-8-2-0591-s001.pdf-7-NOS1
Genes (46): IL18R1 LECT2 ADH4 PRL ROBO1 CSF1R GFRAL VSTM2L CDA CD48 COL5A1 CD74 CD7 MAD1L1 LBP VSIG4 STC1 CD28 CLSTN2 BAG3 ACTA2 CDHR2 THBS4 CALCA LRRC25 FCER2 EPHA2 UPB1 ACY1 ENAH AMBP CFC1 FST LSP1 CPM PRND PZP RNASET2 SIT1 AGRP ADH1B ADGRG1 AFM IL36R SPRR3 GRN

Column: 2433-3298-8-2-0591-s001.pdf-8-POF1B
Genes (46): NADK TIMP1 CXCL13 FBP1 PAM HNMT PVR LAYN SHISA5 ANGPTL4 TNFRSF6B PTGR1 ENO3 BPIFB2 CHCHD6 GPR37 BAIAP2 HIP1R IL10RB AHNAK LILRA2 FETUB GPRC5C CEMIP2 CPXM2 CRIP2 CEACAM16 HEPH FCRL1 SERPINF1 DCTPP1 VSIG2 FGA SCARF2 RBP5 COL3A1 DRAXIN TNFRSF1B KRT18 ELN ULBP2 FAM20A PLXNB2 HAVCR1 CD163 B2M

Column: 2433-3298-8-2-0591-s001.pdf-9-IMMT
Genes (46): LILRB4 MILR1 GRPEL1 AXL ICAM1 BST1 KRT8 GSTA3 CST3 SIGLEC6 GGT1 DPY30 F9 RNF149 IFI30 CLEC4G PTH HSD17B14 LILRA5 LIFR FTCD C1RL ACY3 CHRDL1 SPON1 CR1 FOLR3 GIPC2 VNN2 NPDC1 PLA2G2A PXN LTA LYVE1 IDUA DLL1 LILRB1 B4GALT1 ADAM8 CCN1 SKAP1 TFF1 DPP4 GSR BST2 IL15

Column: 2433-3298-8-2-0591-s001.pdf-10-PHLDB1
Genes (46): MMP12 CCL7 LAMB1 MEP1B CDCP1 SERPINA7 IL13RA1 CTHRC1 FMNL1 VEGFA EFNA4 LCP1 SIGLEC9 MEGF10 ST6GAL1 AHNAK2 TNF MAMDC2 KCTD5 IL6ST SOD3 MME CR2 PLA2G15 JUN JAM2 CBS FBLN2 ADAM9 AGXT TNFRSF11B VMO1 ANGPTL3 IL12RB1 HS3ST3B1 DHPS ACE2 SERPIND1 ISM1 CD93 IL10 TFF2 FSTL1 GUCA2A HEG1 ENPP7

Column: 2433-3298-8-2-0591-s001.pdf-11-CD6
Genes (45): EGFLAM PILRA COL6A3 PIGR GAS6 IGSF8 TGFB1 CDH6 CTSS WARS1 FGFR2 SWAP70 TGFA FCRL2 CPA2 TNN TCL1A ERBB2 EPHB4 BTN3A2 PRELP PRSS8 GPKOW EFHD1 SIGLEC8 OSCAR RET LILRB2 ACAA1 TIMD4 MVK TCN2 PSIP1 SIGLEC1 NDUFS6 NT5E SIGLEC10 MAMDC4 GPNMB HSPG2 MTUS1 SIL1 RECK PAG1 SFRP4

Column: 2433-3298-8-2-0591-s001.pdf-12-CTSO
Genes (46): TNC ZHX2 NPL C7 FSHB EDA2R IL2RA ANXA10 BAMBI LTBP3 SELPLG DDR1 POLR2F PTPRC LRIG3 CCL22 KYNU PILRB KLRB1 SULT2A1 AOC3 TNFRSF21 ECHDC3 MARCO ADA2 MDGA1 ORM1 A1BG TNFRSF13C NECTIN2 EGLN1 SPINK4 QSOX1 PPL LPCAT2 OGN MFAP4 NGRN CREG1 LGALS3 CD300LF MAN1A2 PDGFRA KLF4 SERPINI1 SAA4

Column: 2433-3298-8-2-0591-s001.pdf-13-APBB1IP
Genes (45): CD83 DTX3 BTN2A1 F7 PREB DKK4 GALNT7 FLT3LG SART1 TREH IL18BP GAS2 CILP CD27 ZBP1 INHBC PADI2 XCL1 NPPB SERPINA9 CD8A GALNT3 KRT19 GM2A ERN1 SELE CCL16 CCDC80 LGALS1 TREM2 CLGN CCL18 TIMP2 TNFSF13 SERPINB8 DNPEP SRPX SNRPB2 LRG1 HJV IFNG MPO TYRO3 SIGLEC5 BCAT1

Column: 2433-3298-8-2-0591-s001.pdf-14-PDCD1
Genes (45): CCL19 HHEX SOX9 CLEC7A ITGAL CLEC3B FAP TK1 CCL14 CSTB ANGPTL2 IFNGR2 CDH17 NMNAT1 ADAMTS1 CLEC6A ASAH1 SERPINA11 AKR7L TNFRSF13B TGFBI AKR1B10 EDIL3 PDIA3 CTSH CNTN1 FCN1 PTN ACVRL1 TNFRSF9 LETM1 SSC5D CD46 TINAGL1 NOTCH3 ATRN AKR1C4 TNFRSF14 MASP1 C8B WDR46 LMOD1 DMD OXT SEMA4C

Column: 2433-3298-8-2-0591-s001.pdf-15-SPINK1
Genes (46): REN RBP7 FGR RTN4R CSF2 NBL1 RPL14 NCR1 TGOLN2 ERBB3 COL18A1 NFATC3 IFNGR1 SNED1 CDH1 MMP7 BGN CEBPA LDLR TEK ZBTB17 IGF2R LRIG1 CCN4 NEB VWF CXADR DDAH1 CD164 SEPTIN8 LAMP1 LRCH4 CWC15 PRCP CD109 DUSP29 EFCAB14 VAMP5 PRUNE2 HRG PCDH9 CRHBP ESM1 LIF LTBR NAGPA

Column: 2433-3298-8-2-0591-s001.pdf-16-THOP1
Genes (11): OSM KIF1C CA12 STAB2 FLT4 SCLY TCTN3 TFF3 MNDA COL1A1 IGFBP4
